Gene lists read by software from the paper's tables and supplementary files (Rummagene). Names were converted to human gene symbols, whatever the organism studied; row order is not kept.

Genes (260): AARS2 ACAD9 ACADM ACAT1 ACAT2 ACTN3 ADAMTS13 AGK AIFM1 ATAD3A ATPAF2 B3GALNT2 B4GAT1 BCS1L C1QBP CA5A CALR CARS2 CD46 CFH CFI CHCHD10 CHEK2 CLPB COL4A1 COQ2 COQ4 COQ8A COQ9 COX10 COX14 COX15 COX20 COX4I1 COX5A COX6A2 COX6B1 COX8A COXFA4 CPT2 CRPPA CYC1 CYP27A1 DAG1 DARS2 DGUOK DLD DNAJC19 DNM1L EARS2 ECHS1 EMB FARS2 FASTKD2 FBXL4 FDX2 FKRP FKTN FLI1 FOXRED1 GAA GATA1 GFM1 GFM2 GOT2 GTPBP3 GYS2 HAGH HBB HIBCH HIF1A HLA-DRB1 HMGCL HPDL HS6ST2 HSD17B10 HTRA2 ID1 INPP5K IRAK1 ISCA1 ISCU JAK2 KARS1 KCNN4 KY LARGE1 LDHA LDHAL6A LDHAL6B LDHB LDHC LDHD LIAS LIPA LIPT1 LIPT2 LONP1 LRPPRC LYRM7 LYST MDH2 MECP2 MICOS13 MIPEP MPC1 MPL MRPL12 MRPL3 MRPL44 MRPS14 MRPS16 MRPS22 MRPS28 MRPS34 MT-ATP6 MT-CO1 MT-CO2 MT-CO3 MT-ND1 MT-ND2 MT-ND3 MT-ND4 MT-ND5 MT-ND6 MTFMT MTO1 MTRFR MVK MYC NARS2 NAXE NDUFA1 NDUFA10 NDUFA11 NDUFA12 NDUFA13 NDUFA2 NDUFA8 NDUFA9 NDUFAF1 NDUFAF2 NDUFAF3 NDUFAF5 NDUFAF6 NDUFB8 NDUFB9 NDUFC2 NDUFS1 NDUFS2 NDUFS3 NDUFS4 NDUFS7 NDUFS8 NDUFV1 NDUFV2 NFS1 NGLY1 OCRL OGDH PARK7 PC PDHA1 PDHX PDP1 PDSS1 PDSS2 PER2 PET100 PET117 PFKFB2 PHKG2 PIEZO1 PIGA PITRM1 PLA2G6 PLEC PMPCB PNKD PNPLA2 PNPLA8 PNPO PNPT1 POLG POLG2 POMGNT1 POMGNT2 POMK POMT1 POMT2 PUS1 PYGL RARS1 RARS2 RB1 RHAG RHCE RHD RMND1 RNASEH1 RPS14 RRM2B RXYLT1 SCO1 SDHA SDHB SERAC1 SFXN4 SIL1 SLC16A1 SLC16A3 SLC16A7 SLC16A8 SLC19A1 SLC19A3 SLC25A10 SLC25A12 SLC25A13 SLC25A26 SLC25A3 SLC25A4 SLC25A42 SLC4A1 SLC5A12 SLC5A8 SLC7A7 SOD1 SPP1 STAT4 SUCLG1 SURF1 SYNJ1 TACO1 TANGO2 TARS2 TCIRG1 TET2 TIGAR TIMM22 TIMM50 TK2 TMEM126B TMEM70 TP53 TRMT10C TRMT5 TRMU TSFM TUFM TWNK TXN2 UQCC3 UQCRB UQCRC2 UQCRQ USB1 VPS13A WARS2 YARS1 YARS2
Column: mmc2.xlsx-TableS2-Table_S2_The_differential_expression_genes_of_lactate_pathway_between_cancerous_tissues_and_adjacent_normal_tissues_in_the_TCGA_cohort

Genes (64): ACADM ACAT1 ATAD3A CALR CFH CFI CHEK2 COL4A1 COX6A2 CYP27A1 DARS2 EARS2 FLI1 GATA1 GTPBP3 GYS2 HBB HPDL HS6ST2 IRAK1 JAK2 KCNN4 KY LDHA LDHAL6A LDHC LDHD LONP1 MPC1 MPL MRPL12 MRPL3 MRPS34 MT-ND1 MT-ND3 MT-ND5 MT-ND6 NAXE NDUFAF6 PDSS1 PER2 PHKG2 POLG2 POMT2 PUS1 RHAG SLC16A1 SLC16A3 SLC16A7 SLC16A8 SLC19A3 SLC25A10 SLC25A4 SLC25A42 SLC4A1 SLC5A8 SPP1 TARS2 TCIRG1 TIMM50 TRMU TWNK UQCC3 YARS2
Column: mmc2.xlsx-TableS3-Table_S3_The_correlations_of_up-lactate_genes_and_down-lactate_genes_in_the_TCGA_cohort

Genes (253): ABCF2 ACACA ACLY ACSL3 ACTR2 ACTR3 ADD3 ADIPOR2 AK4 AKT1 AKT1S1 AKT2 ALDOA ARPC5L ASNS ATP2A2 ATP5MC1 ATP6V1D AURKA BCAT1 BHLHE40 BTG2 BUB1 CAB39 CAB39L CACYBP CALR CANX CCNF CCNG1 CCT6A CD9 CDC25A CDKN1A CFP COPS5 CORO1A CTH CTSC CXCR4 CYB5B CYP51A1 DAPP1 DDIT3 DDIT4 DDX39A DHCR24 DHCR7 DHFR EBP EDEM1 EEF1E1 EEF2K EGLN3 EIF2S2 EIF3A EIF4A1 EIF4A2 EIF4B EIF4E EIF4EBP1 EIF4G1 EIF4G2 EIF4G3 ELOVL5 ELOVL6 ENO1 EPRS1 ERO1A ETF1 FADS1 FADS2 FDXR FGL2 FKBP1A FKBP2 G6PD GAPDH GBE1 GCLC GGA2 GLA GLRX GMPS GOT1 GPI GSK3B GSR GTF2H1 HK2 HMBS HMGCR HMGCS1 HPRT1 HSP90B1 HSPA4 HSPA5 HSPA9 HSPD1 HSPE1 IDH1 IDI1 IFI30 IFRD1 IGFBP5 IMMT INSIG1 ITGB2 LAMTOR1 LAMTOR2 LAMTOR3 LAMTOR4 LAMTOR5 LDHA LDLR LGMN LTA4H M6PR MAP2K3 MCM2 MCM4 ME1 MKNK1 MLLT11 MLST8 MTHFD2 MTHFD2L MTOR NAMPT NFIL3 NFKBIB NFYC NHERF1 NIBAN1 NMT1 NUFIP1 NUP205 NUPR1 P4HA1 PDAP1 PDK1 PDK2 PDPK1 PFKL PGK1 PGM1 PHGDH PIK3CA PIK3R1 PIK3R3 PITPNB PLK1 PLOD2 PNO1 PNP POLR3G PPA1 PPIA PPM1A PPP1R15A PPP2CA PRDX1 PRKAA1 PRKAA2 PRKAB1 PRKAB2 PRKAG1 PRKAG2 PRKAG3 PSAT1 PSMA3 PSMA4 PSMB5 PSMC2 PSMC4 PSMC6 PSMD12 PSMD13 PSMD14 PSME3 PSMG1 PSPH PTEN QDPR RAB1A RDH11 RHEB RIT1 RPA1 RPN1 RPS6 RPS6KB1 RPTOR RRAGA RRAGB RRAGC RRAGD RRM2 RRP9 SC5D SCD SDF2L1 SEC11A SERP1 SERPINH1 SHMT2 SKAP2 SLA SLC1A4 SLC1A5 SLC2A1 SLC2A3 SLC37A4 SLC38A9 SLC6A6 SLC7A11 SLC7A5 SORD SQLE SQSTM1 SRD5A1 SSR1 STARD4 STC1 STIP1 STK11 STRADA STRADB SYTL2 TBK1 TCEA1 TES TFRC TM7SF2 TMEM97 TOMM40 TPI1 TRIB3 TSC1 TSC2 TUBA4A TUBG1 TXNRD1 UBE2D3 UCHL5 UFM1 UNG USO1 VLDLR WARS1 XBP1 YKT6 YWHAB
Column: mmc2.xlsx-Table_S8-Table_S8_Gene_list_in_the_mTOR_signaling

Paper: PMC11636123
